Paper: PMC11785777
Source: Rummagene, which extracts columns of genes from supplementary tables. Genes are given as human symbols even where the study used another organism, and not in the table's order.

Column: 41598_2025_87228_MOESM2_ESM.xlsx-Sheet1-Driving_ferroptosis
Genes (18): ACSL1, ACSL4, ACSL6, ALOX15, ATG5, ATG7, FTL, LPCAT3, MAP1LC3A, MAP1LC3B, NCOA4, SAT1, SLC39A14, TF, TFRC, TP53, VDAC2, VDAC3

Column: 41598_2025_87228_MOESM2_ESM.xlsx-Sheet1-Suppressing_ferroptosis
Genes (12): ACSL3, FTH1, FTMT, GCLC, GCLM, GPX4, GSS, HMOX1, PCBP1, SLC3A2, SLC40A1, SLC7A11

Column: 41598_2025_87228_MOESM4_ESM.xlsx-OSRGs-OSER1
Genes (442): ABCB11, ABCC1, ABCD1, ABL1, ACOX2, ADAM9, ADIPOQ, ADNP2, ADPRS, AGAP3, AIF1, AIFM1, AIFM2, AK4, AKR1C3, AKT1, ALAD, ALDH3B1, ALKBH1, ALKBH2, ALKBH3, ALKBH5, ALOX5, ALS2, ANGPTL7, ANKRD2, ANKZF1, ANXA1, APEX1, APOA4, APOD, APOE, APP, APTX, AQP1, AREG, ARG1, ARL6IP5, ARNT, ATF2, ATF4, ATOX1, ATP13A2, ATP2A2, ATP7A, ATRN, AXL, BAD, BAG5, BAK1, BANF1, BCL2, BECN1, BID, BMAL1, BMP7, BNIP3, BRF2, BTK, C19orf12, CA3, CAMKK2, CAPN2, CASP3, CAT, CCS, CD36, CD38, CDK1, CHCHD2, CHD6, CHRNA4, CHUK, COA8, COL1A1, CPEB2, CRK, CRYAB, CRYGD, CTNNB1, CYB5B, CYGB, CYP1B1, CYP2E1, DAPK1, DDR2, DGKK, DHCR24, DHFR, DHRS2, DIABLO, DNAJC15, DUOX1, DUOX2, ECT2, EDN1, EDNRA, EGFR, EIF2S1, ENDOG, EPAS1, EPX, ERCC1, ERCC2, ERCC3, ERCC6, ERCC6L2, ERCC8, ERMP1, ERN1, ERO1A, ETFDH, ETV5, EZH2, FABP1, FANCC, FANCD2, FBLN5, FBXO7, FBXW7, FER, FKBP1B, FOS, FOSL1, FOXO1, FOXO3, FOXP1, FTO, FUT8, FXN, FYN, FZD1, G6PD, GATA4, GCH1, GCLC, GCLM, GFER, GGT7, GJB2, GLRX2, GPR37, GPR37L1, GPX1, GPX2, GPX3, GPX4, GPX5, GPX6, GPX7, GPX8, GSKIP, GSR, GSS, GSTP1, HAO1, HBA1, HBB, HDAC2, HDAC6, HGF, HIF1A, HMOX1, HMOX2, HNRNPM, HP, HSF1, HSPA1A, HSPA1B, HSPB1, HTRA2, HYAL1, HYAL2, IDH1, IL10, IL18BP, IL1A, IL6, IMPACT, INS, IPCEF1, JAK2, JUN, KCNA5, KDM6B, KEAP1, KLF2, KRT1, LANCL1, LIAS, LONP1, LPO, LRRK2, MACROH2A1, MAP1LC3A, MAP3K5, MAPK1, MAPK13, MAPK3, MAPK7, MAPK8, MAPK9, MAPKAP1, MAPT, MBL2, MCL1, MCTP1, MEAK7, MELK, MET, MGAT3, MGMT, MGST1, MICB, MMP14, MMP2, MMP3, MMP9, MPO, MPV17, MSH2, MSRA, MSRB2, MSRB3, MT-ATP6, MT-CO1, MT-CO2, MT-ND3, MT-ND4, MT-ND5, MT-ND6, MT3, MTF1, MYEF2, NAPRT, NCF1, NCOA7, NDUFA12, NDUFA6, NDUFB4, NDUFC2, NDUFS2, NDUFS8, NEIL1, NET1, NFE2L1, NFE2L2, NME5, NME8, NOL3, NONO, NOS3, NOX1, NQO1, NR4A2, NR4A3, NUDT1, NUDT15, NUDT2, NUPR1, OGG1, OSGIN1, OSGIN2, OXR1, OXSR1, P4HB, PAGE4, PARK7, PARP1, PAWR, PAX2, PCGF2, PCNA, PDCD10, PDE12, PDE8A, PDGFD, PDGFRA, PDGFRB, PDK1, PDK2, PDLIM1, PENK, PINK1, PJVK, PKD2, PLA2R1, PLEKHA1, PLK3, PML, PNKP, PNPLA8, PNPT1, PON2, PPARGC1A, PPARGC1B, PPIA, PPIF, PPP1R15B, PPP2CB, PRDX1, PRDX2, PRDX3, PRDX4, PRDX5, PRDX6, PRKAA1, PRKAA2, PRKCD, PRKD1, PRKN, PRKRA, PRNP, PRODH, PRR5L, PSEN1, PSIP1, PSMB5, PTGS1, PTGS2, PTK2B, PTPRK, PTPRN, PXDN, PXDNL, PXN, PYCR1, PYCR2, PYROXD1, RACK1, RAD52, RBM11, RBPMS, RCAN1, RELA, REST, RGS14, RHOA, RHOB, RIPK1, RIPK3, RNF112, ROMO1, RPS3, RRM2B, RWDD1, S100A7, SCARA3, SCGB1A1, SDC1, SDHD, SELENOK, SELENON, SELENOP, SELENOS, SESN1, SESN2, SESN3, SETX, SFPQ, SGK2, SHMT2, SHPK, SIGMAR1, SIN3A, SIRPA, SIRT1, SIRT2, SLC1A1, SLC23A2, SLC25A23, SLC25A24, SLC4A11, SLC7A11, SLC8A1, SMPD3, SNCA, SOD1, SOD2, SOD3, SP1, SPHK1, SRC, SRXN1, STAT1, STAT6, STAU1, STAU2, STC2, STK24, STK25, STK26, STOML2, STOX1, STX2, STX4, SUMO4, TACR1, TAT, TBC1D24, TDG, THG1L, TLDC2, TLR4, TLR6, TMEM161A, TNF, TNFAIP3, TOR1A, TP53, TP53INP1, TPM1, TPO, TRAP1, TREM2, TREX1, TRPA1, TRPM2, TSC1, TWIST1, TXN, TXN2, TXNIP, TXNRD2, UBE3A, UBQLN1, UCN, UCP1, UCP2, UCP3, VCP, VKORC1L1, VNN1, VRK2, WNT1, WNT16, WRN, XRCC1, ZC3H12A, ZNF277, ZNF580, ZNF622

Column: 41598_2025_87228_MOESM4_ESM.xlsx-OS_pathways-response_to_oxidative_stress
Genes (361): ABCB11, ABCC1, ABL1, ADAM9, ADIPOQ, ADNP2, ADPRS, AGAP3, AIF1, AIFM1, AKR1C3, AKT1, ALAD, ALDH3B1, ALS2, ANGPTL7, ANKRD2, ANKZF1, ANXA1, APEX1, APOA4, APOD, APOE, APP, APTX, AQP1, AREG, ARG1, ARL6IP5, ARNT, ATF2, ATF4, ATOX1, ATP13A2, ATP2A2, ATP7A, ATRN, AXL, BAD, BAK1, BANF1, BCL2, BECN1, BMAL1, BNIP3, BRF2, BTK, C19orf12, CA3, CAMKK2, CAPN2, CASP3, CAT, CCS, CD36, CD38, CDK1, CHCHD2, CHD6, CHRNA4, CHUK, COA8, COL1A1, CPEB2, CRK, CRYAB, CRYGD, CYB5B, CYGB, CYP1B1, CYP2E1, DAPK1, DGKK, DHCR24, DHRS2, DIABLO, DUOX1, DUOX2, ECT2, EDN1, EDNRA, EGFR, EIF2S1, ENDOG, EPAS1, EPX, ERCC1, ERCC2, ERCC3, ERCC6, ERCC6L2, ERCC8, ERMP1, ERN1, ERO1A, ETFDH, ETV5, EZH2, FABP1, FANCC, FANCD2, FER, FKBP1B, FOS, FOSL1, FOXO1, FOXO3, FXN, FYN, G6PD, GCLC, GCLM, GJB2, GLRX2, GPX1, GPX2, GPX3, GPX4, GPX5, GPX6, GPX7, GPX8, GSKIP, GSR, GSS, GSTP1, HAO1, HBA1, HBB, HDAC2, HDAC6, HIF1A, HMOX1, HMOX2, HNRNPM, HP, HSF1, HSPA1A, HSPA1B, HTRA2, HYAL1, HYAL2, IDH1, IL18BP, IL1A, IL6, IMPACT, IPCEF1, JAK2, JUN, KCNA5, KDM6B, KEAP1, KLF2, KRT1, LIAS, LONP1, LPO, LRRK2, MAP1LC3A, MAP3K5, MAPK1, MAPK13, MAPK3, MAPK7, MAPK8, MAPK9, MAPT, MBL2, MELK, MGAT3, MGMT, MGST1, MICB, MMP14, MMP2, MMP9, MPO, MPV17, MSRA, MSRB2, MSRB3, MT-CO1, MT-ND3, MT-ND5, MT-ND6, MT3, MTF1, MYEF2, NAPRT, NCF1, NCOA7, NDUFA12, NDUFA6, NDUFB4, NDUFS2, NDUFS8, NEIL1, NET1, NFE2L1, NFE2L2, NME8, NOS3, NOX1, NQO1, NR4A2, NUDT1, NUDT15, NUDT2, OGG1, OSER1, OXR1, OXSR1, PAGE4, PARK7, PARP1, PAX2, PCGF2, PCNA, PDCD10, PDGFD, PDGFRA, PDGFRB, PDK1, PDK2, PDLIM1, PENK, PINK1, PJVK, PKD2, PLA2R1, PLEKHA1, PLK3, PML, PNKP, PNPT1, PON2, PPARGC1A, PPARGC1B, PPIA, PPIF, PPP1R15B, PPP2CB, PRDX1, PRDX2, PRDX3, PRDX4, PRDX5, PRDX6, PRKAA1, PRKAA2, PRKCD, PRKD1, PRKN, PRKRA, PRNP, PRODH, PRR5L, PSEN1, PSIP1, PSMB5, PTGS1, PTGS2, PTK2B, PTPRK, PTPRN, PXDN, PXDNL, PXN, PYCR1, PYCR2, PYROXD1, RAD52, RBM11, RBPMS, RCAN1, RELA, RGS14, RHOB, RIPK1, RIPK3, RNF112, ROMO1, RPS3, RRM2B, RWDD1, S100A7, SCARA3, SCGB1A1, SDC1, SELENOK, SELENON, SELENOP, SELENOS, SESN2, SETX, SGK2, SIGMAR1, SIN3A, SIRPA, SIRT1, SIRT2, SLC1A1, SLC23A2, SLC25A24, SLC4A11, SLC7A11, SLC8A1, SMPD3, SNCA, SOD1, SOD2, SOD3, SP1, SPHK1, SRC, SRXN1, STAT1, STAT6, STAU1, STAU2, STC2, STK24, STK25, STK26, STX2, STX4, SUMO4, TACR1, TAT, TBC1D24, THG1L, TLDC2, TMEM161A, TNFAIP3, TOR1A, TP53, TP53INP1, TPM1, TPO, TREX1, TRPA1, TRPM2, TXN2, TXNIP, TXNRD2, UBE3A, UCN, UCP1, UCP2, UCP3, VKORC1L1, VNN1, VRK2, WNT16, WRN, XRCC1, ZC3H12A, ZNF277, ZNF580, ZNF622

Column: 41598_2025_87228_MOESM4_ESM.xlsx-OS_pathways-regulation_of_response_to_oxidative_stress
Genes (91): ABCD1, ABL1, ACOX2, AIFM2, AKT1, ALOX5, ATF4, BAG5, BMP7, CD36, CTNNB1, DDR2, DHFR, ENDOG, FBLN5, FBXO7, FBXW7, FOXO3, FOXP1, FUT8, FYN, FZD1, GATA4, GCH1, GFER, GGT7, GPR37, GPR37L1, GPX1, HDAC6, HGF, HIF1A, HSPB1, HTRA2, IL10, INS, LANCL1, LRRK2, MACROH2A1, MAPK7, MAPKAP1, MCL1, MCTP1, MEAK7, MET, MMP3, NCOA7, NFE2L2, NME5, NOL3, NONO, NOX1, NR4A3, OXR1, P4HB, PAGE4, PARK7, PARP1, PAWR, PDE8A, PINK1, PNPLA8, PPIA, PRKN, PYCR1, RACK1, REST, RIPK1, SELENON, SESN1, SESN2, SESN3, SFPQ, SIRT1, SLC7A11, SOD1, SOD2, STK26, STOX1, TBC1D24, TLR4, TLR6, TNF, TRAP1, TREM2, TRPM2, TSC1, TXN, UBQLN1, VNN1, WNT1

Column: 41598_2025_87228_MOESM4_ESM.xlsx-OS_pathways-cellular_response_to_oxidative_stress
Genes (218): ABCC1, ABL1, ADNP2, ADPRS, AGAP3, AIF1, AIFM1, AKR1C3, AKT1, ALDH3B1, ANKRD2, ANKZF1, ANXA1, APEX1, APOA4, AQP1, ARG1, ARL6IP5, ARNT, ATF2, ATF4, ATP13A2, ATP2A2, ATP7A, AXL, BCL2, BECN1, BMAL1, BNIP3, BRF2, BTK, CAMKK2, CAT, CCS, CD36, CDK1, CHCHD2, CHD6, CHUK, CPEB2, CRYGD, CYP1B1, DAPK1, DHRS2, DIABLO, ECT2, EDN1, EDNRA, EGFR, EIF2S1, ENDOG, EPAS1, ERCC6L2, ERMP1, ERN1, ETV5, EZH2, FABP1, FANCC, FANCD2, FER, FOS, FOXO1, FOXO3, FXN, FYN, G6PD, GJB2, GLRX2, GPX1, GPX5, GPX7, GPX8, GSKIP, GSR, HDAC2, HDAC6, HIF1A, HMOX1, HSF1, HSPA1A, HSPA1B, HTRA2, IL18BP, IL6, IMPACT, JAK2, JUN, KDM6B, KEAP1, KLF2, LONP1, LRRK2, MAP1LC3A, MAP3K5, MAPK1, MAPK13, MAPK3, MAPK7, MAPK8, MAPK9, MAPT, MELK, MGAT3, MGMT, MGST1, MMP2, MMP9, MPO, MPV17, MSRA, MT3, NCF1, NET1, NFE2L1, NFE2L2, NME8, NOS3, NOX1, NQO1, NR4A2, NUDT2, OSER1, OXR1, PARK7, PARP1, PAX2, PCGF2, PCNA, PDCD10, PDGFD, PDGFRA, PDK1, PDK2, PENK, PINK1, PJVK, PKD2, PLA2R1, PLEKHA1, PML, PNPT1, PPARGC1A, PPARGC1B, PPIA, PPIF, PRDX1, PRDX2, PRDX3, PRDX5, PRKAA1, PRKAA2, PRKCD, PRKD1, PRKRA, PRODH, PRR5L, PTPRK, PXN, PYCR1, PYCR2, PYROXD1, RAD52, RBM11, RELA, RHOB, RIPK1, RIPK3, RNF112, ROMO1, RPS3, RWDD1, SELENON, SELENOS, SESN2, SETX, SIGMAR1, SIN3A, SIRPA, SIRT1, SIRT2, SLC1A1, SLC25A24, SLC4A11, SLC7A11, SMPD3, SNCA, SOD1, SOD2, SOD3, SPHK1, SRC, SRXN1, STAT6, STAU1, STAU2, STK24, STK25, STX2, STX4, SUMO4, TBC1D24, TMEM161A, TNFAIP3, TP53, TP53INP1, TPM1, TREX1, TRPA1, TRPM2, UCP1, VKORC1L1, VRK2, WNT16, ZC3H12A, ZNF277, ZNF580, ZNF622

Column: 41598_2025_87228_MOESM4_ESM.xlsx-OS_pathways-regulation_of_cellular_response_to_oxidative_stress
Genes (82): ABCD1, ABL1, AIFM2, AKT1, ALOX5, ATF4, BAG5, BMP7, CD36, CTNNB1, DDR2, DHFR, ENDOG, FBLN5, FBXO7, FBXW7, FOXO3, FOXP1, FUT8, FYN, FZD1, GATA4, GCH1, GFER, GPR37, GPR37L1, GPX1, HDAC6, HGF, HIF1A, HSPB1, HTRA2, IL10, INS, LANCL1, LRRK2, MAPK7, MAPKAP1, MCL1, MEAK7, MET, MMP3, NCOA7, NFE2L2, NME5, NOL3, NONO, NOX1, NR4A3, OXR1, P4HB, PAGE4, PARK7, PARP1, PAWR, PDE8A, PINK1, PNPLA8, PPIA, PRKN, PYCR1, RACK1, REST, RIPK1, SFPQ, SIRT1, SLC7A11, SOD1, SOD2, STK26, TBC1D24, TLR4, TLR6, TNF, TRAP1, TREM2, TRPM2, TSC1, TXN, UBQLN1, VNN1, WNT1

Column: 41598_2025_87228_MOESM4_ESM.xlsx-OS_pathways-cell_death_in_response_to_oxidative_stress
Genes (25): ARL6IP5, BCL2, CYP1B1, DIABLO, ENDOG, GPX1, GSKIP, JAK2, MAP3K5, MELK, NOX1, PDCD10, PDK1, PJVK, PML, PRKCD, PRODH, RNF112, SIGMAR1, SLC1A1, SOD2, STK24, STK25, TBC1D24, ZNF622

Column: 41598_2025_87228_MOESM4_ESM.xlsx-OS_pathways-regulation_of_oxidative_stress-induced_cell_death
Genes (71): ABL1, AKT1, ATF4, BAG5, CTNNB1, DDR2, ENDOG, FBXO7, FBXW7, FOXO3, FOXP1, FYN, FZD1, GATA4, GFER, GPR37, GPR37L1, GPX1, HDAC6, HGF, HIF1A, HSPB1, HTRA2, IL10, INS, LANCL1, LRRK2, MAPK7, MCL1, MEAK7, MET, MMP3, NCOA7, NFE2L2, NME5, NOL3, NONO, NOX1, NR4A3, OXR1, P4HB, PAGE4, PARK7, PARP1, PAWR, PDE8A, PINK1, PPIA, PRKN, PYCR1, RACK1, REST, RIPK1, SFPQ, SIRT1, SLC7A11, SOD1, SOD2, STK26, TBC1D24, TLR4, TLR6, TNF, TRAP1, TREM2, TRPM2, TSC1, TXN, UBQLN1, VNN1, WNT1

Column: 41598_2025_87228_MOESM4_ESM.xlsx-OS_pathways-intrinsic_apoptotic_signaling_pathway_in_response_to_oxidative_stress
Genes (19): ARL6IP5, BCL2, CYP1B1, DIABLO, GPX1, GSKIP, JAK2, MAP3K5, MELK, NOX1, PDCD10, PDK1, PML, PRKCD, PRODH, SOD2, STK24, STK25, ZNF622

Column: 41598_2025_87228_MOESM4_ESM.xlsx-OS_pathways-regulation_of_oxidative_stress-induced_intrinsic_apoptotic_signaling_pathway
Genes (29): AKT1, BAG5, FBXW7, GPX1, HIF1A, HSPB1, HTRA2, INS, MAPK7, MCL1, NFE2L2, NME5, NOL3, NONO, NOX1, P4HB, PARK7, PARP1, PINK1, PPIA, PRKN, SFPQ, SIRT1, SOD1, SOD2, TRAP1, TREM2, UBQLN1, VNN1

Column: 41598_2025_87228_MOESM6_ESM.xlsx-DEGs-Genes
Genes (903): AAMP, ABAT, ABHD14A, ABLIM1, ABR, ACAA2, ACADM, ACOT11, ACOT13, ACOT2, ACSL4, ACSM2B, ACSM5, ACTB, ACY3, ADGRG1, ADH5, ADI1, ADISSP, ADK, AFTPH, AGMAT, AGPAT3, AGXT, AGXT2, AIDA, AIG1, AK4, AKT1, AKT2, ALB, ALDH16A1, ALDH2, ALDH3B1, ALDH6A1, ALDH7A1, ALPK2, ANK3, ANKIB1, ANXA5, ANXA7, ANXA9, AOX1, AP1G1, AP1M2, AP2B1, AP3D1, APLP2, APOC3, APOE, APOH, APOM, APOO, ARHGAP1, ARHGAP18, ARHGAP21, ARHGAP29, ARHGAP5, ARHGEF10L, ARID4A, ARL6IP1, ARRDC3, ARSL, ASAH1, ASAP2, ASB8, ASPG, ASRGL1, ATG2A, ATP1B1, ATP2B1, ATP5IF1, ATP5MK, ATP5PF, ATP6AP1, ATP6V1B2, ATP6V1D, AVP, AZGP1, B4GALT4, BBLN, BBOX1, BCAS3, BCL2L1, BDH2, BHLHE40, BHMT, BOK, BRI3, BSDC1, BSG, C12orf75, C19orf53, C1QB, C1orf21, C3, C5orf15, C5orf24, C9orf78, CA12, CAAP1, CAB39, CALD1, CALM2, CALML3, CAMKK2, CAMSAP3, CAPNS1, CAPZB, CARD10, CARMIL1, CASK, CAVIN2, CBY1, CCDC106, CCM2, CCNC, CCNG2, CCZ1, CD24, CD2AP, CD46, CD59, CD68, CDC34, CDC37L1, CDC42, CDH16, CDK2AP2, CDKN1A, CDKN1B, CDV3, CES2, CFAP298, CFDP1, CFI, CHCHD3, CHCHD5, CHDH, CHTF8, CIAO2B, CISD1, CISD2, CITED2, CLDN2, CLIC4, CLINT1, CLSTN1, CLTB, CLUH, CMBL, CMC4, CNDP2, CNIH4, CNPPD1, COA3, COL18A1, COMMD1, COMMD8, COQ8A, COTL1, COX7A2, COX7C, COX8A, CPM, CPQ, CREBBP, CRK, CRYZ, CSRP1, CSTB, CTBP1, CTNNAL1, CTSA, CTSB, CTSD, CTSF, CTSH, CTTN, CUL3, CX3CL1, CXCL14, CXCL8, CYB5A, CYB5D2, CYBA, CYBB, CYP24A1, CYP3A5, CYP4F2, CYP8B1, CYTH1, CYTH2, DARS1, DBI, DCAF7, DCXR, DDA1, DDC, DDIT4, DDX1, DENND11, DENND1A, DERA, DHCR24, DHDH, DHRS1, DHRS4L2, DHTKD1, DHX36, DIABLO, DNAJC15, DNAL1, DNM1, DNMT3L, DPEP1, DPP4, DPY30, DSTYK, DUSP1, DUSP23, DYNC1H1, E2F3, EBNA1BP2, EBP, EFCAB14, EFNA1, EFR3A, EHHADH, EIF1AY, EIF2S1, EIF3B, EIF3I, EIPR1, ELF3, ELOC, EMD, ENO1, ENOSF1, EPN1, EPS8L2, ERAL1, ERF, ERGIC3, ERRFI1, ETFDH, ETNPPL, EZR, F2RL1, FAAP20, FABP1, FAM199X, FANCC, FARP1, FARSA, FASTKD3, FASTKD5, FAT1, FBXW4, FCGRT, FDX2, FERMT2, FHIT, FKBP5, FLOT2, FMO1, FMO4, FMO5, FOLR1, FOXC1, FOXJ3, FRMD4B, FTCD, FUT3, FUT8, FXN, G0S2, G3BP2, G6PC1, GAA, GABARAPL2, GADD45A, GADD45B, GAK, GAL3ST1, GALM, GALNT11, GALNT18, GAREM1, GBA3, GCAT, GCLC, GDI2, GET4, GGACT, GGH, GGT1, GHR, GK, GK5, GLIS2, GLOD4, GLTPD2, GLYATL1, GLYR1, GNB5, GNG11, GNS, GOT2, GPC3, GPR155, GPT, GPX3, GPX4, GRB7, GRHPR, GRN, GSS, GSTA1, GSTT1, GUK1, H1-0, HAO2, HBA1, HBA2, HBB, HCFC1R1, HDGF, HDHD5, HECW1, HERPUD1, HEXA, HGD, HIBCH, HLA-DRB1, HLA-DRB5, HMGCL, HMGCS1, HMGN4, HMOX1, HNF1B, HNF4G, HNRNPA2B1, HNRNPH1, HNRNPK, HNRNPUL1, HNRNPUL2, HPD, HPGD, HPS1, HSD17B11, HSDL2, HSP90AB1, HSPA1A, HSPA6, HSPA8, HSPB1, HSPB8, HTT, ID2, IDH2, IER2, IER3IP1, IER5, IFNAR1, IFT88, IGFBP5, IGFBP7, IL32, IL6R, IMPA2, IMPDH2, ING2, INSR, IRF2BP2, IRF2BPL, ITM2B, ITPR2, IVD, KCNJ15, KCNJ16, KCNK5, KHDRBS3, KHK, KIAA1191, KIAA2013, KIF1C, KIF21A, KIF22, KIF3B, KIF5B, KL, KLC4, KLF2, KLF6, KLF9, KLHL9, KMO, KMT2E, KRT18, KRT19, KRT7, KRT8, KRTCAP2, KTN1, LAD1, LARP1B, LDAF1, LDHD, LETM1, LGMN, LIME1, LMBRD1, LMF2, LPCAT2, LRATD2, LRP1, LRP2, LRPAP1, LRRC47, LSM4, LTA4H, LTBR, MAB21L3, MAEA, MAN1C1, MAN2C1, MAPK14, MAPK6, MAPKAPK2, MAPRE1, MARF1, MAST4, MCAT, MCRIP2, MCRS1, MCTS1, MED8, MGAM, MGAT1, MGST2, MICU2, MID1IP1, MIDEAS, MINPP1, MIOX, MITF, MLF2, MLXIPL, MME, MMP7, MMS19, MOB1B, MOCS1, MORF4L2, MPHOSPH10, MPLKIP, MRE11, MRI1, MRLN, MRPL1, MRPL27, MRPL32, MRPL53, MRPS23, MRPS7, MSRB1, MST1, MT1E, MT1F, MT1G, MT1H, MT1X, MT2A, MTHFD1, MUC13, MVP, MXD1, MYH8, MYL6, MYO6, MYOM3, N4BP1, NABP2, NAPEPLD, NAPSA, NCEH1, NCKIPSD, NCOA4, NCOA7, NCOR2, NDUFA1, NDUFB10, NDUFB11, NDUFB2, NDUFB4, NDUFC2, NDUFS7, NEDD9, NET1, NFIA, NFIC, NFKBIA, NFKBIB, NFU1, NFYB, NHEJ1, NIT2, NOX4, NPEPPS, NPTN, NR2F2, NSMF, NTPCR, NUBPL, NUCB1, NUDT22, NUDT8, NUPR1, OCIAD1, ODC1, OGFOD2, OPTN, ORAI2, ORMDL2, OSBP, OTUD1, OXCT1, OXER1, P3H2, PACSIN2, PAF1, PAH, PALM, PANK1, PAPSS1, PARD6B, PARM1, PAX2, PBDC1, PBLD, PCF11, PCP4, PCSK1N, PCYOX1, PDCD5, PDHA1, PDK4, PDZD2, PDZK1IP1, PER1, PER3, PFN1, PGD, PGK1, PGPEP1, PGRMC1, PHIP, PHLDA1, PHYH, PHYHD1, PIERCE1, PIGT, PIK3AP1, PIPOX, PITPNC1, PKLR, PKP4, PLAAT3, PLBD1, PLCH2, PLEKHA1, PLOD1, PLPP3, PLPPR1, PLS3, PNP, PODXL, POU3F3, PPARGC1A, PPCS, PPIP5K2, PPP1R1A, PRAP1, PRDM2, PRDX2, PREPL, PRKAG1, PRKAR1B, PRLR, PRNP, PRODH2, PRP4K, PRPF38B, PRPSAP1, PRR14L, PRR15L, PRUNE2, PRXL2B, PSAP, PSAT1, PSMB8, PSMD1, PTBP1, PTER, PTGER3, PTGES2, PTGR3, PTPN13, PTTG1IP, PYCR2, R3HCC1, RAB11B, RAB14, RAB21, RAB36, RAB5B, RAB8A, RABL6, RAD23B, RAI14, RARRES2, RASD1, RASSF4, RBM47, RBM5, RBP4, RBP5, RBPJ, RBPMS, RCN2, RDH11, REEP6, RETREG1, RETSAT, RFK, RFNG, RGL1, RGS14, RGS2, RGS3, RHOB, RMDN3, RNASE1, RNF103, RNF11, RNF128, RNF170, RNF181, RNF186, RNF212B, RNF40, RNPS1, RPL22, RPL24, RPL26, RPL35A, RPN1, RPP14, RPS25, RPS26, RPS27L, RPS4Y1, RPSA, RRAGD, RRBP1, RRM1, RSRP1, RTL8A, RUVBL2, S100A11, S100A16, S100A2, S100A4, S100A9, SAR1A, SAT1, SCAF11, SCPEP1, SDC1, SDHC, SDSL, SEC11C, SEC24C, SEC31A, SEC61A1, SELENBP1, SELENOP, SEMA4G, SEPHS2, SEPTIN11, SERINC1, SERP1, SERPINA1, SERPINH1, SET, SETD2, SF3B2, SGK1, SH3BGRL3, SH3GL1, SH3KBP1, SH3YL1, SIN3A, SINHCAF, SIPA1L1, SKIL, SLC13A1, SLC13A3, SLC16A1, SLC16A9, SLC17A1, SLC17A3, SLC1A1, SLC22A11, SLC22A6, SLC22A8, SLC25A1, SLC25A10, SLC25A20, SLC25A23, SLC25A30, SLC25A4, SLC26A9, SLC27A2, SLC2A11, SLC2A2, SLC2A4RG, SLC2A5, SLC31A2, SLC33A2, SLC34A3, SLC35E1, SLC36A2, SLC37A4, SLC39A13, SLC39A5, SLC3A2, SLC43A2, SLC4A4, SLC5A10, SLC67A1, SLC6A18, SLC6A19, SLC6A8, SLC7A13, SLC7A7, SLC7A8, SLC7A9, SMIM24, SMIM26, SMPD1, SMTNL2, SMU1, SMYD2, SNRPB2, SNX27, SOD3, SORBS3, SORD, SOX4, SOX6, SPACA9, SPARCL1, SPTLC2, SRM, SRP14, SRP9, SRSF2, SRSF7, SSR1, SSR2, STAMBP, STAP2, STEAP1, STOM, STRA6, STRBP, STRN3, STX3, SUGP2, SULT1A1, SUMO3, SUPT5H, SURF4, SWAP70, SYNE2, SYNRG, TACSTD2, TAOK3, TBC1D13, TBC1D16, TBC1D7, TCF7L2, TCN2, TEAD1, TENT4B, TERF2IP, TEX30, TFB2M, TGFBR2, THAP4, THBS1, THY1, TIMM44, TIMM50, TIPARP, TKFC, TLE5, TM7SF3, TMED1, TMED10, TMED4, TMEM107, TMEM125, TMEM14C, TMEM192, TMEM208, TMEM230, TMEM254, TMEM37, TMEM47, TMEM59, TMEM86A, TMTC3, TNFRSF14, TNIP1, TNRC18, TOB1, TOMM34, TOMM6, TPM1, TPMT, TRAPPC8, TRIM14, TRIM28, TRIM6, TRIM8, TSC22D3, TSLIG1, TSLIG3A, TSPAN1, TSPAN14, TSPAN33, TSPAN9, TST, TUBB, TXNIP, TYROBP, U2AF1, UACA, UBA1, UBB, UBE2I, UBE2N, UFD1, UGCG, UGDH, UGT2A3, UGT2B7, UMOD, UNC119B, UPP2, USP2, VAV3, VHL, VIM, VNN1, VPS26C, VPS35, VPS4B, VPS51, VTA1, VTN, VWA5A, WBP11, WBP4, WDR1, WDR82, WFDC2, WLS, WNK1, WWOX, XIAP, YIPF6, YPEL5, ZBTB11, ZBTB18, ZBTB20, ZBTB38, ZC3H7B, ZER1, ZFAND2B, ZFAND5, ZFC3H1, ZFP36, ZFP36L1, ZFP36L2, ZMPSTE24, ZNF503, ZNG1A, ZNHIT1, ZSWIM7

Column: 41598_2025_87228_MOESM6_ESM.xlsx-Down-Gene
Genes (405): ABR, ACSM2B, ACSM5, ADGRG1, ADI1, AGPAT3, AIDA, AIG1, ALB, AP1M2, APLP2, APOC3, APOE, APOH, APOM, APOO, ARHGAP21, ARL6IP1, ARSL, ASAH1, ATP1B1, ATP2B1, ATP5IF1, ATP5MK, ATP5PF, ATP6AP1, ATP6V1D, AZGP1, B4GALT4, BCAS3, BSG, C19orf53, C1QB, C1orf21, C5orf15, CA12, CAAP1, CALD1, CALML3, CAPNS1, CASK, CAVIN2, CD46, CD59, CD68, CDH16, CDKN1A, CES2, CFAP298, CFDP1, CFI, CHCHD3, CHCHD5, CIAO2B, CISD1, CISD2, CLDN2, CLSTN1, CLTB, CMC4, CNIH4, COMMD1, COTL1, COX7A2, COX7C, COX8A, CPM, CPQ, CREBBP, CTNNAL1, CTSA, CTSB, CTSD, CTSF, CTSH, CXCL14, CXCL8, CYB5A, CYB5D2, CYBA, CYBB, CYP24A1, CYP3A5, CYP4F2, CYP8B1, CYTH1, DBI, DDIT4, DHRS4L2, DIABLO, DNAJC15, DNAL1, DNMT3L, DPEP1, DPP4, DPY30, DUSP1, EBP, EFNA1, EIF1AY, EIF3I, ELF3, ERGIC3, ERRFI1, ETFDH, FABP1, FAM199X, FASTKD3, FCGRT, FDX2, FHIT, FKBP5, FOLR1, FUT8, FXN, G0S2, G6PC1, GAA, GABARAPL2, GADD45A, GADD45B, GGACT, GGH, GHR, GK5, GLTPD2, GNG11, GNS, GPC3, GPR155, GPX3, GRN, GSTA1, GSTT1, HBA1, HBA2, HBB, HECW1, HERPUD1, HEXA, HLA-DRB1, HLA-DRB5, HPD, HPGD, HSD17B11, HSP90AB1, HSPA1A, HSPA6, HSPB8, ID2, IDH2, IER3IP1, IER5, IFNAR1, IGFBP5, IGFBP7, IL6R, IRF2BP2, ITM2B, ITPR2, KCNJ15, KCNJ16, KCNK5, KIAA1191, KIAA2013, KIF3B, KL, KLF2, KLF6, KLF9, KRTCAP2, KTN1, LGMN, LMBRD1, LMF2, LPCAT2, LRP1, LRPAP1, LTBR, MAB21L3, MAN1C1, MAPRE1, MCTS1, MGAT1, MGST2, MINPP1, MME, MOB1B, MOCS1, MPLKIP, MRE11, MRLN, MRPL27, MRPL32, MRPL53, MRPS23, MRPS7, MT1E, MT1F, MT1G, MT1H, MT1X, MT2A, MUC13, MXD1, NAPSA, NCEH1, NCKIPSD, NDUFA1, NDUFB10, NDUFB11, NDUFB2, NDUFB4, NDUFC2, NDUFS7, NEDD9, NET1, NFKBIA, NFU1, NOX4, NPTN, NTPCR, NUCB1, NUDT8, NUPR1, OCIAD1, OGFOD2, ORMDL2, P3H2, PAH, PAPSS1, PARM1, PCP4, PCSK1N, PCYOX1, PDCD5, PDHA1, PDK4, PDZK1IP1, PER1, PGRMC1, PIGT, PLAAT3, PLBD1, PLEKHA1, PLOD1, PLPP3, PLPPR1, PLS3, PODXL, PPARGC1A, PRAP1, PRDX2, PRKAG1, PRLR, PRNP, PRODH2, PRPSAP1, PRR15L, PSAP, PSAT1, PTGER3, PTTG1IP, RARRES2, RASD1, RBP5, RCN2, RDH11, REEP6, RETREG1, RETSAT, RGS2, RGS3, RHOB, RMDN3, RNASE1, RNF103, RNF128, RNF170, RNF181, RNF186, RNF212B, RPL24, RPL26, RPL35A, RPN1, RPS25, RPS26, RPS27L, RPS4Y1, RRAGD, RRBP1, RTL8A, S100A9, SAT1, SCPEP1, SDC1, SEC11C, SEC61A1, SELENOP, SEMA4G, SERINC1, SERPINA1, SERPINH1, SETD2, SGK1, SH3YL1, SIN3A, SLC13A1, SLC13A3, SLC16A1, SLC16A9, SLC17A1, SLC17A3, SLC1A1, SLC22A11, SLC22A6, SLC22A8, SLC27A2, SLC2A2, SLC2A5, SLC31A2, SLC34A3, SLC36A2, SLC37A4, SLC39A13, SLC39A5, SLC3A2, SLC43A2, SLC4A4, SLC67A1, SLC6A19, SLC6A8, SLC7A7, SLC7A8, SLC7A9, SMIM24, SMIM26, SMPD1, SNRPB2, SOD3, SOX6, SPACA9, SPARCL1, SPTLC2, SRM, SRP14, SSR1, SSR2, STEAP1, STOM, STRA6, SURF4, TAOK3, TCF7L2, TCN2, TGFBR2, THAP4, THY1, TIMM50, TIPARP, TM7SF3, TMED10, TMED4, TMEM107, TMEM14C, TMEM192, TMEM208, TMEM37, TMEM47, TMEM59, TMEM86A, TMTC3, TNRC18, TOMM6, TSC22D3, TSLIG1, TSPAN1, TSPAN14, TSPAN33, TSPAN9, TXNIP, TYROBP, UACA, UBB, UFD1, UGT2A3, UGT2B7, UMOD, USP2, VNN1, VPS4B, VTN, WBP4, WLS, WNK1, WWOX, YIPF6, ZBTB11, ZFAND5, ZFC3H1, ZFP36, ZMPSTE24, ZNG1A, ZNHIT1

Column: 41598_2025_87228_MOESM6_ESM.xlsx-Up-Gene
Genes (498): AAMP, ABAT, ABHD14A, ABLIM1, ACAA2, ACADM, ACOT11, ACOT13, ACOT2, ACSL4, ACTB, ACY3, ADH5, ADISSP, ADK, AFTPH, AGMAT, AGXT, AGXT2, AK4, AKT1, AKT2, ALDH16A1, ALDH2, ALDH3B1, ALDH6A1, ALDH7A1, ALPK2, ANK3, ANKIB1, ANXA5, ANXA7, ANXA9, AOX1, AP1G1, AP2B1, AP3D1, ARHGAP1, ARHGAP18, ARHGAP29, ARHGAP5, ARHGEF10L, ARID4A, ARRDC3, ASAP2, ASB8, ASPG, ASRGL1, ATG2A, ATP6V1B2, AVP, BBLN, BBOX1, BCL2L1, BDH2, BHLHE40, BHMT, BOK, BRI3, BSDC1, C12orf75, C3, C5orf24, C9orf78, CAB39, CALM2, CAMKK2, CAMSAP3, CAPZB, CARD10, CARMIL1, CBY1, CCDC106, CCM2, CCNC, CCNG2, CCZ1, CD24, CD2AP, CDC34, CDC37L1, CDC42, CDK2AP2, CDKN1B, CDV3, CHDH, CHTF8, CITED2, CLIC4, CLINT1, CLUH, CMBL, CNDP2, CNPPD1, COA3, COL18A1, COMMD8, COQ8A, CRK, CRYZ, CSRP1, CSTB, CTBP1, CTTN, CUL3, CX3CL1, CYTH2, DARS1, DCAF7, DCXR, DDA1, DDC, DDX1, DENND11, DENND1A, DERA, DHCR24, DHDH, DHRS1, DHTKD1, DHX36, DNM1, DSTYK, DUSP23, DYNC1H1, E2F3, EBNA1BP2, EFCAB14, EFR3A, EHHADH, EIF2S1, EIF3B, EIPR1, ELOC, EMD, ENO1, ENOSF1, EPN1, EPS8L2, ERAL1, ERF, ETNPPL, EZR, F2RL1, FAAP20, FANCC, FARP1, FARSA, FASTKD5, FAT1, FBXW4, FERMT2, FLOT2, FMO1, FMO4, FMO5, FOXC1, FOXJ3, FRMD4B, FTCD, FUT3, G3BP2, GAK, GAL3ST1, GALM, GALNT11, GALNT18, GAREM1, GBA3, GCAT, GCLC, GDI2, GET4, GGT1, GK, GLIS2, GLOD4, GLYATL1, GLYR1, GNB5, GOT2, GPT, GPX4, GRB7, GRHPR, GSS, GUK1, H1-0, HAO2, HCFC1R1, HDGF, HDHD5, HGD, HIBCH, HMGCL, HMGCS1, HMGN4, HMOX1, HNF1B, HNF4G, HNRNPA2B1, HNRNPH1, HNRNPK, HNRNPUL1, HNRNPUL2, HPS1, HSDL2, HSPA8, HSPB1, HTT, IER2, IFT88, IL32, IMPA2, IMPDH2, ING2, INSR, IRF2BPL, IVD, KHDRBS3, KHK, KIF1C, KIF21A, KIF22, KIF5B, KLC4, KLHL9, KMO, KMT2E, KRT18, KRT19, KRT7, KRT8, LAD1, LARP1B, LDAF1, LDHD, LETM1, LIME1, LRATD2, LRP2, LRRC47, LSM4, LTA4H, MAEA, MAN2C1, MAPK14, MAPK6, MAPKAPK2, MARF1, MAST4, MCAT, MCRIP2, MCRS1, MED8, MGAM, MICU2, MID1IP1, MIDEAS, MIOX, MITF, MLF2, MLXIPL, MMP7, MMS19, MORF4L2, MPHOSPH10, MRI1, MRPL1, MSRB1, MST1, MTHFD1, MVP, MYH8, MYL6, MYO6, MYOM3, N4BP1, NABP2, NAPEPLD, NCOA4, NCOA7, NCOR2, NFIA, NFIC, NFKBIB, NFYB, NHEJ1, NIT2, NPEPPS, NR2F2, NSMF, NUBPL, NUDT22, ODC1, OPTN, ORAI2, OSBP, OTUD1, OXCT1, OXER1, PACSIN2, PAF1, PALM, PANK1, PARD6B, PAX2, PBDC1, PBLD, PCF11, PDZD2, PER3, PFN1, PGD, PGK1, PGPEP1, PHIP, PHLDA1, PHYH, PHYHD1, PIERCE1, PIK3AP1, PIPOX, PITPNC1, PKLR, PKP4, PLCH2, PNP, POU3F3, PPCS, PPIP5K2, PPP1R1A, PRDM2, PREPL, PRKAR1B, PRP4K, PRPF38B, PRR14L, PRUNE2, PRXL2B, PSMB8, PSMD1, PTBP1, PTER, PTGES2, PTGR3, PTPN13, PYCR2, R3HCC1, RAB11B, RAB14, RAB21, RAB36, RAB5B, RAB8A, RABL6, RAD23B, RAI14, RASSF4, RBM47, RBM5, RBP4, RBPJ, RBPMS, RFK, RFNG, RGL1, RGS14, RNF11, RNF40, RNPS1, RPL22, RPP14, RPSA, RRM1, RSRP1, RUVBL2, S100A11, S100A16, S100A2, S100A4, SAR1A, SCAF11, SDHC, SDSL, SEC24C, SEC31A, SELENBP1, SEPHS2, SEPTIN11, SERP1, SET, SF3B2, SH3BGRL3, SH3GL1, SH3KBP1, SINHCAF, SIPA1L1, SKIL, SLC25A1, SLC25A10, SLC25A20, SLC25A23, SLC25A30, SLC25A4, SLC26A9, SLC2A11, SLC2A4RG, SLC33A2, SLC35E1, SLC5A10, SLC6A18, SLC7A13, SMTNL2, SMU1, SMYD2, SNX27, SORBS3, SORD, SOX4, SRP9, SRSF2, SRSF7, STAMBP, STAP2, STRBP, STRN3, STX3, SUGP2, SULT1A1, SUMO3, SUPT5H, SWAP70, SYNE2, SYNRG, TACSTD2, TBC1D13, TBC1D16, TBC1D7, TEAD1, TENT4B, TERF2IP, TEX30, TFB2M, THBS1, TIMM44, TKFC, TLE5, TMED1, TMEM125, TMEM230, TMEM254, TNFRSF14, TNIP1, TOB1, TOMM34, TPM1, TPMT, TRAPPC8, TRIM14, TRIM28, TRIM6, TRIM8, TSLIG3A, TST, TUBB, U2AF1, UBA1, UBE2I, UBE2N, UGCG, UGDH, UNC119B, UPP2, VAV3, VHL, VIM, VPS26C, VPS35, VPS51, VTA1, VWA5A, WBP11, WDR1, WDR82, WFDC2, XIAP, YPEL5, ZBTB18, ZBTB20, ZBTB38, ZC3H7B, ZER1, ZFAND2B, ZFP36L1, ZFP36L2, ZNF503, ZSWIM7
